Paper: PMC8488674 (part 3 of 4)
Source: Rummagene, which extracts columns of genes from supplementary tables. Genes are given as human symbols even where the study used another organism, and not in the table's order.

Column: pnas.2106770118.sd02.xlsx-Meckel_syndrome-Number_of_enriched_lists_6
Genes (2360): AAGAB, AAR2, AARD, AARSD1, AASDH, AASDHPPT, AASS, ABCA8, ABCF1, ABCF2, ABHD10, ABHD14A, ABI2, ACBD7, ACOT7, ACRBP, ACSL1, ACSM1, ACTB, ACTG1, ACTL7B, ACTR3B, ACTR6, ACVR1B, ACYP1, ADAM15, ADAM17, ADAM22, ADAM28, ADCY6, ADGB, ADH1B, ADI1, ADPRH, ADRA2A, ADRB1, ADRM1, ADSL, AFAP1, AFG1L, AFTPH, AGBL2, AGBL3, AGBL5, AGR2, AGR3, AGTPBP1, AGTR1, AHCY, AHI1, AHSA1, AIFM2, AK1, AK5, AK7, AK8, AK9, AKAP14, AKAP19, AKR1B15, AKR7L, AKT2, ALB, ALDH1A1, ALDH3A2, ALDH3B1, ALG11, ALG5, ALG6, ALKBH2, ALKBH6, ALKBH7, ALMS1, ALS2, AMACR, AMFR, AMN, ANAPC10, ANAPC15, ANAPC4, ANGPTL7, ANK2, ANK3, ANKAR, ANKEF1, ANKIB1, ANKMY1, ANKRD10, ANKRD16, ANKRD17, ANKRD26, ANKRD42, ANKRD45, ANKRD53, ANKRD54, ANKRD60, ANKRD66, ANKRD9, ANXA8L1, AOX1, AP2B1, AP3B1, AP3M2, AP4B1, AP4S1, AP5M1, APAF1, API5, APOBR, APPL1, APPL2, ARC, ARHGAP11A, ARHGAP24, ARHGAP27, ARID2, ARID4A, ARL11, ARL13B, ARL14EP, ARL2, ARL2BP, ARL3, ARL4A, ARL6, ARL6IP6, ARMC12, ARMC2, ARMC3, ARMC9, ARMCX6, ARMH1, ARMH4, ASAP2, ASB17, ASCC1, ASF1B, ASPM, ASRGL1, ASXL2, ATAT1, ATG16L1, ATIC, ATP10B, ATP13A2, ATP13A5, ATP2C2, ATP6V0D1, ATP6V1C1, ATP6V1H, ATP8A2, ATP9B, ATR, ATXN7L1, AURKA, AXDND1, AZIN2, B3GALT2, B3GNT5, B4GALT3, B4GALT5, B9D1, B9D2, BANP, BBOF1, BBS1, BBS12, BBS2, BBS4, BBS5, BBS7, BBS9, BCAS1, BCAS3, BCCIP, BCL2L10, BCL2L12, BCL2L14, BCORL1, BDH1, BEND5, BICD1, BICDL2, BICRA, BIK, BIN3, BLOC1S2, BLZF1, BMAL1, BMP2, BMP8B, BMS1, BOK, BOLA1, BORA, BPHL, BPNT1, BPNT2, BRD8, BRF1, BRI3BP, BRWD1, BSPRY, BTBD17, BTBD8, BTC, BTF3L4, BTG3, BTRC, BUB1B, BUB3, BYSL, BZW1, C10orf53, C10orf67, C10orf88, C11orf16, C11orf24, C11orf52, C11orf58, C11orf65, C11orf97, C12orf60, C14orf119, C16orf46, C18orf54, C19orf44, C1R, C1orf210, C20orf96, C21orf58, C21orf91, C22orf15, C22orf23, C2CD3, C2CD5, C2orf42, C2orf69, C2orf81, C4orf46, C5orf24, C6orf118, C6orf120, C7orf57, C8G, C8orf34, C8orf44-SGK3, C8orf89, CA10, CABCOCO1, CABLES2, CACNB3, CALB2, CALCOCO2, CALM2, CALML4, CAPN6, CAPRIN2, CAPS2, CAPSL, CARF, CARHSP1, CARNMT1, CARS1, CASP6, CASZ1, CATIP, CATSPERD, CAV1, CBARP, CBX2, CBX7, CBY1, CC2D2A, CCDC110, CCDC112, CCDC117, CCDC121, CCDC122, CCDC127, CCDC13, CCDC138, CCDC14, CCDC142, CCDC146, CCDC148, CCDC15, CCDC150, CCDC157, CCDC158, CCDC160, CCDC166, CCDC169, CCDC17, CCDC170, CCDC171, CCDC175, CCDC177, CCDC18, CCDC180, CCDC181, CCDC184, CCDC190, CCDC191, CCDC198, CCDC24, CCDC27, CCDC30, CCDC33, CCDC34, CCDC39, CCDC40, CCDC51, CCDC57, CCDC60, CCDC61, CCDC63, CCDC66, CCDC74A, CCDC77, CCDC78, CCDC81, CCDC85B, CCDC88C, CCDC89, CCDC92, CCL20, CCNA1, CCNB1, CCNB2, CCNC, CCND2, CCNJ, CCNO, CCP110, CCSER1, CCT4, CCT8, CD14, CD177, CD24, CD27, CD320, CD55, CD83, CDADC1, CDC14A, CDC20, CDC20B, CDC25A, CDC25C, CDC27, CDC50B, CDCA2, CDCA5, CDHR4, CDK1, CDK20, CDK3, CDK7, CDKAL1, CDKL2, CDKL4, CDKL5, CDKN1A, CDYL, CEACAM19, CEBPZOS, CELF5, CENPA, CENPE, CENPF, CENPH, CENPK, CENPP, CENPV, CENPW, CEP104, CEP112, CEP120, CEP126, CEP128, CEP131, CEP135, CEP15, CEP152, CEP162, CEP164, CEP170, CEP19, CEP192, CEP20, CEP290, CEP295, CEP350, CEP41, CEP43, CEP44, CEP55, CEP57, CEP57L1, CEP63, CEP70, CEP72, CEP76, CEP78, CEP83, CEP85, CEP85L, CEP89, CEP95, CEP97, CERKL, CERS6, CES1, CETN2, CETN3, CFAP100, CFAP107, CFAP119, CFAP126, CFAP141, CFAP144, CFAP157, CFAP161, CFAP184, CFAP20, CFAP206, CFAP210, CFAP221, CFAP251, CFAP263, CFAP276, CFAP298, CFAP299, CFAP300, CFAP36, CFAP410, CFAP418, CFAP43, CFAP44, CFAP45, CFAP46, CFAP47, CFAP52, CFAP53, CFAP54, CFAP57, CFAP58, CFAP61, CFAP65, CFAP68, CFAP69, CFAP70, CFAP73, CFAP74, CFAP77, CFAP90, CFAP91, CFAP95, CFAP96, CFAP97, CFAP97D1, CFC1B, CHAC2, CHCHD6, CHCHD7, CHEK2, CHERP, CHFR, CHGA, CHIA, CHL1, CHLSN, CHMP5, CHMP6, CHN1, CHRAC1, CHRM1, CHST11, CHST8, CHURC1, CIAO1, CIAPIN1, CIBAR2, CIDEC, CIMAP1A, CIMAP1B, CIMAP2, CIMAP3, CIMIP1, CIMIP2B, CIMIP2C, CIMIP4, CIMIP5, CIMIP6, CINP, CIRBP, CITED1, CKAP2L, CKB, CKLF, CKS1B, CKS2, CLBA1, CLEC11A, CLHC1, CLIC3, CLMP, CLXN, CMAS, CMBL, CMPK2, CMSS1, CMYA5, CNNM2, CNTD1, CNTLN, CNTRL, CNTROB, COA5, COA6, COA8, COG6, COIL, COLGALT1, COMMD1, COMMD5, COMMD9, COPG2, COPS5, COPS6, COQ8A, CORO2A, COX10, COX6B2, COXFA4L3, CPAP, CPEB1, CPEB2, CPEB3, CPLANE1, CRACR2B, CRELD2, CRIM1, CRISP2, CRISPLD2, CRMP1, CRNKL1, CROCC, CRYAA, CRYBG3, CRYZL1, CSF3R, CSNK1D, CSNK1G1, CSPP1, CSRP2, CSTPP1, CTDSPL2, CTNNBL1, CTNND1, CTXN1, CUL4B, CUL7, CXCL12, CXCL2, CXXC1, CYB561D2, CYB5D1, CYLD, CYP2J2, CYP2S1, CYREN, DAGLA, DAGLB, DAP3, DAPL1, DAW1, DBF4B, DCAF10, DCAF17, DCDC2, DCDC2B, DCHS1, DCUN1D2, DDI2, DDIAS, DDIT3, DDR1, DDT, DDX23, DDX39A, DDX3Y, DDX50, DEMA1, DENND1A, DENND5B, DEPDC1B, DEPDC5, DESI1, DEUP1, DGCR6L, DGKD, DGKE, DHX29, DHX30, DHX40, DHX58, DHX9, DIABLO, DIP2A, DIS3L2, DIXDC1, DLEC1, DLGAP4, DLGAP5, DLL4, DLX4, DMAC2L, DMKN, DNAAF1, DNAAF10, DNAAF11, DNAAF19, DNAAF2, DNAAF3, DNAAF4, DNAAF5, DNAAF6, DNAAF8, DNAAF9, DNAH1, DNAH10, DNAH2, DNAH5, DNAH6, DNAH7, DNAH8, DNAH9, DNAI1, DNAI2, DNAI3, DNAI4, DNAI7, DNAJA2, DNAJA3, DNAJB13, DNAJC15, DNAJC24, DNAJC27, DNAJC28, DNAJC7, DNAL1, DNAL4, DNALI1, DND1, DNHD1, DNLZ, DOC2A, DOCK7, DOCK8, DOP1A, DORIP1, DPAGT1, DPH3, DPH6, DPY19L2, DPY19L3, DPY30, DPYSL5, DRC1, DRC10, DRC11, DRC12, DRC2, DRC3, DRC4, DRC5, DRC7, DRC8, DRC9, DRG1, DSEL, DTL, DTNBP1, DTWD2, DTX3, DTX4, DTYMK, DUSP18, DUSP8, DYDC2, DYNC2H1, DYNC2I1, DYNC2I2, DYNC2LI1, DYNLL2, DYNLRB2, DYNLT1, DYNLT2, DYNLT2B, DYNLT5, DYRK3, DYRK4, DZANK1, DZIP1, DZIP1L, E2F5, EBP, ECD, ECE2, ECHS1, ECPAS, ECSCR, ECSIT, ECT2, EDAR, EDC4, EDRF1, EEF1A1, EEF1A2, EEF1AKMT2, EEF2, EEFSEC, EEPD1, EFCAB10, EFCAB11, EFCAB12, EFCAB5, EFCAB6, EFCAB7, EFHB, EFHC1, EFHC2, EFHD1, EFL1, EFNA2, EGLN3, EHF, EHMT2, EID2B, EID3, EIF2AK2, EIF2B2, EIF3D, EIF3J, EIF4E3, EIF4ENIF1, EIF5A2, EIF5B, EIF6, ELMO3, ELMOD1, ELOF1, ELOVL2, ELOVL4, ELOVL6, EML1, EML6, EMP3, ENDOV, ENKD1, ENKUR, ENO1, ENO4, ENOX1, ENTPD5, ENTPD7, ENY2, EP400, EPCIP, EPHA1, EPHB2, EPHX1, EPHX4, EPS8, ERBB2, ERCC3, ERCC6, ERCC6L, ERCC8, ERFE, ERI1, ERICH2, ERICH3, ERLIN2, ERMP1, ERP27, ESYT3, ETFBKMT, ETS1, EVI5, EXO1, EXOSC3, EXOSC9, EXTL2, F2RL1, FAF2, FAHD2A, FAIM, FAM117B, FAM149A, FAM149B1, FAM156A, FAM161A, FAM161B, FAM169A, FAM174A, FAM174C, FAM177A1, FAM184A, FAM187A, FAM193B, FAM20C, FAM216A, FAM221A, FAM227A, FAM227B, FAM228B, FAM229B, FAM241B, FAM3D, FAM47E, FAM81A, FAM81B, FANCL, FANK1, FAR2, FARP2, FASTKD2, FBF1, FBH1, FBN1, FBP1, FBXL13, FBXL14, FBXL2, FBXL4, FBXO15, FBXO16, FBXO21, FBXO30, FBXO32, FBXO36, FBXO43, FBXO8, FBXW10, FBXW9, FDXR, FERMT1, FERRY3, FFAR4, FGD3, FGFR3, FGL1, FHAD1, FHDC1, FHIP1B, FHL2, FIGNL1, FIRRM, FIZ1, FKBP14, FKBP4, FKBPL, FKTN, FLACC1, FLII, FLNB, FLNC, FLRT1, FLYWCH1, FMN2, FMO2, FMOD, FMR1, FOXJ1, FOXN4, FOXO1, FOXQ1, FRA10AC1, FRAT1, FRMD4B, FRMPD2, FRRS1, FSD1L, FSIP1, FUZ, FXN, FXYD1, FYCO1, FYTTD1, FZD3, FZD7, G2E3, G6PC3, GABRP, GADD45A, GALE, GALNT6, GAPVD1, GAS2L3, GATD1, GBF1, GDAP1L1, GEMIN6, GET1, GFM1, GGT6, GHRL, GINS2, GINS3, GIT2, GJB2, GJB4, GK3, GLB1L, GLB1L2, GLIPR1, GLIS3, GLRA3, GLT1D1, GLT8D1, GMCL1, GMFG, GMNC, GMPPA, GMPR, GNA11, GNL1, GNPNAT1, GOLGA3, GON7, GPALPP1, GPAT3, GPATCH1, GPATCH2, GPATCH2L, GPD1, GPN2, GPR137, GPR156, GPR85, GPRC5C, GPX2, GRHPR, GRIPAP1, GRK4, GSK3B, GSTA3, GSTCD, GSTM4, GSTO1, GSTO2, GTF2A1L, GTF2H2, GTF3C5, GTPBP10, GTPBP4, GUCY2F, GZF1, GZMM, H1-10, H1-7, H2AC8, H2AX, H2BC18, HACD2, HACE1, HAGHL, HAUS4, HAUS5, HAUS6, HCN2, HDAC8, HDHD5, HEATR4, HEATR5A, HEATR6, HECTD3, HECTD4, HELQ, HEPH, HERPUD2, HES1, HESX1, HIBCH, HIPK1, HIRIP3, HMBOX1, HMGA1, HMGB2, HNRNPH2, HNRNPUL1, HOATZ, HOMER2, HP, HPGD, HPRT1, HPX, HS6ST2, HSBP1, HSD17B14, HSDL1, HSP90AA1, HSP90AB1, HSPA1L, HSPA2, HSPA4, HSPA4L, HSPA5, HSPA8, HSPA9, HSPB6, HSPB9, HTR2B, HYCC2, HYDIN, HYKK, HYLS1, ICA1, ICA1L, ICE2, ID4, IDH3A, IDH3G, IFIT1B, IFT122, IFT140, IFT172, IFT20, IFT22, IFT25, IFT27, IFT38, IFT43, IFT46, IFT52, IFT54, IFT56, IFT57, IFT70A, IFT74, IFT80, IFT81, IFT88, IFTAP, IGLON5, IL12RB2, IL17RD, IL27, ILDR2, ILF2, IMMP2L, IMPA1, INCA1, INO80C, INPP1, INPP5E, INPP5F, INTS2, INTU, INVS, IPO7, IPO9, IQCB1, IQCC, IQCE, IQCH, IQCK, IQGAP2, IQSEC2, IQUB, IRAK1BP1, IRAK2, IRF4, ISOC1, IST1, ISYNA1, ITGA7, ITGAE, ITGAM, ITGB4, ITIH2, ITIH5, ITPKA, ITPR1, IVNS1ABP, JADE1, JAG1, JHY, JMY, JOSD2, JSRP1, JUNB, JUP, KANSL1L, KAT7, KATNAL1, KATNAL2, KATNB1, KATNIP, KBTBD3, KBTBD6, KBTBD8, KCNA4, KCNIP4, KCNK7, KCNMB3, KCNRG, KCTD12, KCTD3, KCTD4, KDSR, KHDRBS3, KIAA0513, KIAA0586, KIAA0753, KIAA1328, KIAA1549L, KIAA1586, KICS2, KIF17, KIF19, KIF1A, KIF20A, KIF24, KIF27, KIF2A, KIF2C, KIF3A, KIF3B, KIF6, KIF9, KIFAP3, KIFBP, KIN, KIT, KLF2, KLHDC3, KLHDC8A, KLHDC9, KLHL15, KLHL21, KLHL7, KMT2B, KNDC1, KNL1, KNOP1, KNSTRN, KNTC1, KPNA1, KPNA5, KREMEN1, KRR1, KRT1, KRT10, KRT14, KRT15, KRT16, KRT17, KRT2, KRT36, KRT5, KRT6A, KRT73, KRT76, KRT77, KRT78, KRT79, L3MBTL1, L3MBTL2, LARP1B, LCA5, LCA5L, LDHB, LDLRAD2, LEKR1, LFNG, LGALS12, LGALSL, LGMN, LIAT1, LIG1, LIN7C, LIN9, LKAAEAR1, LMLN, LMNTD1, LNX1, LONP2, LOX, LOXHD1, LPAR3, LPAR4, LPAR6, LPCAT4, LPIN2, LRGUK, LRIF1, LRP1, LRP2BP, LRPPRC, LRRC17, LRRC18, LRRC23, LRRC27, LRRC28, LRRC34, LRRC36, LRRC43, LRRC45, LRRC46, LRRC49, LRRC56, LRRC61, LRRC63, LRRC69, LRRC71, LRRC72, LRRC73, LRRC74B, LRRC8B, LRRC9, LRRCC1, LRRD1, LRRFIP2, LRRIQ1, LRRIQ4, LRTOMT, LRWD1, LSM11, LSM3, LSM6, LTBP2, LTO1, LXN, LY6G5C, LYG1, LYPD2, LYPD6B, LYPLA2, LYRM7, LZTFL1, M1AP, MAB21L4, MACIR, MACO1, MAGED2, MAK, MAMSTR, MAN2C1, MAP1B, MAP2, MAP3K19, MAP9, MAPDA, MAPK15, MAPK4, MAPK7, MAPKBP1, MAPRE3, MAST2, MATCAP2, MAZ, MBD1, MBLAC1, MBNL3, MBOAT7, MCIDAS, MCM3, MCM4, MCM7, MCM8, MCPH1, MDH1B, ME2, MEAF6, MEAK7, MED12L, MED18, MED24, MED28, MED31, MEF2D, MEGF6, MEIG1, MEIS2, MELK, MEP1B, MESD, MEST, METTL15, METTL4, METTL6, MFAP1, MFSD12, MGA, MID1IP1, MIF4GD, MIIP, MINDY4, MIOS, MIPEP, MKKS, MKS1, MLF1, MLH3, MLLT10, MNS1, MNT, MOB3B, MOGS, MOK, MORN1, MORN2, MORN3, MORN4, MORN5, MPHOSPH10, MPHOSPH9, MPP4, MRE11, MRM2, MRNIP, MRPL10, MRPL24, MRPL39, MRPL49, MRPS17, MRPS7, MRS2, MRTFB, MSRB2, MT1X, MTA1, MTAP, MTERF2, MTG1, MTHFD2L, MTHFSD, MTMR11, MTNAP1, MTR, MTRFR, MTSS2, MTUS2, MUC5B, MXD3, MYB, MYCBP, MYCBPAP, MYCL, MYEF2, MYH10, MYO15A, MYO5A, MYO9A, MYPOP, MZT1, NAA30, NAA35, NAA40, NAGA, NAGS, NAIP, NAP1L1, NAPG, NCBP2AS2, NCMAP, NCOA2, NCS1, NDC1, NDC80, NDE1, NDUFA9, NDUFAF3, NDUFAF7, NEDD1, NEK1, NEK10, NEK11, NEK2, NEK4, NEK5, NEK7, NELFE, NELL2, NEMP1, NETO2, NEURL1, NF2, NFATC2IP, NFE2L3, NFKB1, NHERF1, NHP2, NHSL1, NIN, NIPAL1, NIT2, NKAP, NLGN2, NLN, NLRC3, NME5, NME6, NME7, NME8, NME9, NMNAT1, NMT1, NOAZFP, NOC4L, NOCT, NOXA1, NOXRED1, NPAT, NPHP1, NPHP4, NPHS2, NPM3, NPRL3, NR2F2, NR5A2, NRDE2, NRG4, NRIP3, NSDHL, NSL1, NSMAF, NSUN4, NSUN7, NTSR2, NUDC, NUDT12, NUDT9, NUP155, NUP88, NUPR1, NUS1, OBI1, ODAD1, ODAD2, ODAD3, ODAD4, ODC1, ODF2, ODF2L, OGG1, OIP5, OLFML2B, OMA1, OMD, OOEP, OR7A17, ORAI3, ORC3, ORC4, OSBPL10, OSBPL3, OSCP1, OSGEPL1, OTUD6B, OVOL1, OXA1L, PACRG, PACRGL, PAK1, PAK1IP1, PAK3, PALB2, PANK2, PAPOLG, PAPPA2, PAQR5, PAQR8, PARD6G, PARN, PARP1, PARP12, PAX7, PAXBP1, PAXIP1, PBK, PBX1, PBX4, PCDH10, PCDHGB4, PCM1, PCNT, PCNX4, PCSK6, PCYOX1, PDE3B, PDE9A, PDGFRL, PDHB, PDS5B, PDXK, PEBP1, PEMT, PEPD, PEX11A, PEX3, PFDN2, PFKL, PFKP, PFN2, PFN4, PGAM5, PGAP3, PGBD1, PGBD2, PGBD5, PHC1, PHETA2, PHF14, PHF6, PHLPP2, PHOSPHO2, PHRF1, PHTF1, PIBF1, PIDD1, PIERCE1, PIERCE2, PIGA, PIH1D1, PIH1D2, PIK3C2B, PIM2, PIP5KL1, PIR, PKD2, PKD2L1, PKIG, PKLR, PKNOX1, PKP1, PLA2G4A, PLAAT1, PLAAT3, PLCH1, PLEKHA3, PLEKHA7, PLET1, PLK4, PLPP3, PMF1, PMPCB, PNCK, PNO1, POC1A, POC5, POFUT2, POFUT3, POLA1, POLE3, POLG2, POLI, POLR1G, POLR2D, POLR3B, POM121C, POMT2, POP1, POP4, POU2AF3, PPA1, PPFIA1, PPID, PPIL2, PPIL6, PPP1CB, PPP1R35, PPP1R36, PPP1R42, PPP2R3A, PPP2R3B, PPP2R3C, PPP4R2, PPP4R4, PPP6C, PRAM1, PRC1, PRDM10, PRDM15, PRDM4, PRDM8, PRELID3B, PRIMPOL, PRKACB, PRKAR1B, PRKCSH, PRKG2, PRMT9, PROCA1, PRODH, PRORP, PROSER3, PRPF40B, PRR14, PRR18, PRR19, PRRG4, PRSS48, PRXL2C, PSIP1, PSMB8, PSMC3, PSMD10, PSMD3, PSMD6, PSMD9, PSMF1, PSMG2, PTGES3, PTGR2, PTGS2, PTPDC1, PTPRN, PTTG2, PURG, PWWP3B, PXK, PXYLP1, PYCARD, PYGM, PYGO2, PYROXD2, QSER1, QSOX1, RAB11FIP4, RAB28, RAB29, RAB36, RAB3IP, RAB43, RABEPK, RABGGTB, RABL2B, RAC2, RAD1, RAD21, RAD23A, RAD51AP1, RAD51D, RAD54B, RADX, RAE1, RALGAPA1, RALGDS, RALGPS2, RANBP1, RANGAP1, RANGRF, RAPH1, RARS1, RASA4B, RASGRF1, RASSF6, RBAK, RBL2, RBM19, RBM34, RBM48, RBM6, RBM7, RBMX2, RBP4, RBPJ, RC3H2, RCBTB2, RD3, RDH10, REL, RFX1, RFX2, RFX3, RFXAP, RGS12, RGS22, RGS3, RGS4, RGS9BP, RHBDD3, RHOBTB2, RHOU, RHPN1, RIBC1, RIBC2, RIIAD1, RINL, RIPK2, RITA1, RLN3, RMND5B, RND3, RNF123, RNF170, RNF223, RNF25, RNF26, RNF32, RNF7, ROPN1L, RP2, RPAP3, RPF2, RPGR, RPGRIP1L, RPP30, RPS6KA5, RPSA, RRM1, RRP15, RSBN1L, RSL24D1, RSPH1, RSPH10B2, RSPH14, RSPH3, RSPH4A, RSPH9, RSRC1, RTF2, RTTN, RUFY1, RUVBL1, RUVBL2, RWDD2A, RXFP1, SAAL1, SAE1, SAMD15, SANBR, SAP25, SASS6, SAXO1, SAXO2, SAXO4, SAXO6, SAYSD1, SCAP, SCCPDH, SCGB1A1, SCGB3A2, SCGN, SCLT1, SCML2, SCN3B, SCOC, SCRIB, SCRN3, SDCBP, SDCCAG8, SDHAF3, SDR42E1, SEC11C, SEC22A, SEC24B, SEC31A, SEC61A2, SEMA4F, SERAC1, SERTAD4, SFI1, SFMBT1, SFR1, SFRP1, SGCB, SGO2, SGPP1, SGPP2, SGSM1, SGSM3, SH3BP1, SH3GL1, SHARPIN, SHMT1, SIDT1, SIMC1, SINHCAF, SIRAL1, SIRAL2, SIRT3, SIX1, SIX2, SIX3, SIX4, SKIC8, SLAIN2, SLC10A2, SLC10A5, SLC12A4, SLC16A12, SLC1A3, SLC1A4, SLC22A5, SLC24A3, SLC25A10, SLC25A17, SLC25A19, SLC25A22, SLC26A5, SLC2A10, SLC30A1, SLC35A4, SLC35A5, SLC35B1, SLC35E2B, SLC35E4, SLC38A1, SLC38A12, SLC38A3, SLC38A6, SLC66A3, SLC75A1, SLC7A7, SLC9B1, SLF1, SLU7, SLX1A, SMAD3, SMARCAD1, SMARCD2, SMC1B, SMC2, SMIM10L2A, SMIM15, SMIM22, SMIM24, SMIM5, SMIM8, SMPD1, SMPX, SMU1, SMYD4, SNAP47, SOCS5, SOD2, SORBS1, SORBS2, SORD, SOX11, SOX2, SOX21, SOX7, SP7, SPA17, SPACA9, SPAG1, SPAG16, SPAG17, SPAG5, SPAG6, SPAG8, SPAST, SPATA13, SPATA17, SPATA18, SPATA2, SPATA20, SPATA24, SPATA33, SPATA4, SPATA45, SPATA6, SPATA6L, SPATA7, SPATS1, SPC25, SPDYA, SPEF1, SPEF2, SPG21, SPHK1, SPICE1, SPIN2A, SPMAP1, SPMAP2L, SPMIP10, SPMIP2, SPMIP4, SPMIP6, SPMIP8, SPSB4, SPTLC3, SPTSSB, SQLE, SRGN, SRPK1, SRPK2, SRRT, SSBP2, SSBP3, SSNA1, SSRP1, SSTR5, SSX2IP, ST14, STARD5, STIL, STIP1, STK32A, STK33, STK36, STKLD1, STMND1, STON2, STPG1, STPG4, STRADA, STRBP, STX10, STX17, STXBP2, STXBP4, STYK1, STYXL1, SUN2, SUPT3H, SUPV3L1, SURF4, SUV39H2, SVEP1, SWT1, SYT10, SYT11, SYT17, SYTL1, TACC3, TAF4B, TAF9, TAF9B, TAFA5, TAGAP, TAL2, TAMM41, TBATA, TBC1D19, TBC1D22B, TBC1D31, TBC1D32, TBCC, TBCCD1, TBCEL, TBL3, TBX1, TCEA2, TCEANC2, TCHP, TCP11, TCP11L1, TCP11L2, TCTN1, TCTN2, TCTN3, TDP1, TDRD3, TDRKH, TDRP, TEC, TECR, TEDC1, TEKT1, TEKT2, TEKT3, TEKT4, TEKTIP1, TEP1, TERF1, TEX10, TEX2, TEX26, TEX9, TFAP4, TFB2M, TFDP3, TFG, TFPT, THADA, THAP1, THAP5, THAP6, THAP9, THOC3, THRB, TIAM1, TIGD2, TIMM13, TJAP1, TM4SF1, TM4SF18, TM7SF3, TMBIM1, TMED5, TMED8, TMEM101, TMEM102, TMEM107, TMEM11, TMEM138, TMEM144, TMEM17, TMEM181, TMEM184C, TMEM190, TMEM201, TMEM216, TMEM218, TMEM231, TMEM234, TMEM237, TMEM238, TMEM242, TMEM253, TMEM38A, TMEM38B, TMEM50B, TMEM52, TMEM53, TMEM67, TMEM69, TMEM80, TMPRSS13, TMPRSS9, TMTC4, TNFRSF1B, TNIP1, TNN, TNNT1, TNPO3, TNRC6B, TOGARAM1, TOGARAM2, TOLLIP, TOMM20L, TOP2A, TP53, TP53INP1, TP73, TPGS1, TPGS2, TPPP3, TRAK1, TRAP1, TRAPPC1, TRAPPC13, TRIB2, TRIM13, TRIM23, TRIM32, TRIP13, TRIT1, TRMT1L, TRMT9B, TRNP1, TRNT1, TROAP, TRPM2, TSC22D1, TSEN15, TSGA10, TSLIG2, TSNAXIP1, TSPAN31, TSR1, TTBK2, TTC12, TTC14, TTC16, TTC17, TTC21A, TTC22, TTC23, TTC23L, TTC24, TTC29, TTC34, TTC39A, TTC5, TTC6, TTC8, TTC9C, TTF1, TTK, TTLL1, TTLL10, TTLL11, TTLL13, TTLL4, TTLL5, TTLL6, TTLL7, TTLL9, TTN, TUBA1A, TUBA1B, TUBA1C, TUBB, TUBB2B, TUBB4B, TUBE1, TUBG1, TUBG2, TUBGCP4, TULP3, TXN, TXNDC11, TXNDC12, TXNL4A, TYRO3, TYW5, U2AF2, UAP1, UAP1L1, UBA3, UBA52, UBA7, UBASH3A, UBE2C, UBE2T, UBE2U, UBE2W, UBL4A, UBLCP1, UBXN10, UBXN11, UBXN4, UCHL5, UCK1, UEVLD, UFL1, UGT1A6, UGT8, UHMK1, UHRF1, ULK4, UNC119B, UNC5C, UPF1, UPF3B, UPK2, UQCC1, UQCC6, UQCRC1, USH1G, USP2, USP21, USP28, USP3, UTP15, UTY, UVSSA, VAMP4, VASH2, VCP, VILL, VIT, VPS13B, VPS28, VPS33B, VPS37A, VPS4B, VPS50, VPS53, VRK1, VSTM5, VWA3A, VWA3B, WARS1, WAS, WDCP, WDPCP, WDR19, WDR20, WDR31, WDR35, WDR38, WDR47, WDR48, WDR49, WDR5, WDR53, WDR54, WDR5B, WDR7, WDR70, WDR73, WDR76, WDR77, WDR88, WDR90, WDR97, WEE2, WRAP53, WRAP73, XK, XPC, XPNPEP1, XRRA1, XYLT2, YAE1, YBEY, YEATS2, YES1, YIF1B, YPEL1, YWHAE, ZBBX, ZBED4, ZBED8L, ZBTB10, ZBTB18, ZBTB25, ZBTB26, ZBTB38, ZBTB41, ZBTB44, ZBTB49, ZC2HC1A, ZC2HC1C, ZC3H6, ZC3H8, ZCCHC4, ZCCHC7, ZCCHC8, ZCWPW1, ZDHHC1, ZDHHC11, ZDHHC17, ZDHHC2, ZDHHC23, ZDHHC24, ZDHHC4, ZFAND4, ZFHX2, ZFP1, ZFP14, ZFP2, ZFP41, ZFP64, ZFYVE1, ZFYVE19, ZFYVE9, ZHX1, ZKSCAN4, ZKSCAN5, ZKSCAN8, ZMAT3, ZMYM1, ZMYM6, ZMYND10, ZMYND12, ZNF100, ZNF132, ZNF133, ZNF135, ZNF138, ZNF14, ZNF140, ZNF174, ZNF175, ZNF180, ZNF182, ZNF184, ZNF200, ZNF202, ZNF22, ZNF222, ZNF226, ZNF236, ZNF239, ZNF248, ZNF254, ZNF264, ZNF280C, ZNF300, ZNF329, ZNF334, ZNF341, ZNF345, ZNF346, ZNF354B, ZNF354C, ZNF362, ZNF367, ZNF382, ZNF383, ZNF391, ZNF404, ZNF407, ZNF415, ZNF420, ZNF43, ZNF444, ZNF445, ZNF446, ZNF451, ZNF461, ZNF462, ZNF471, ZNF473, ZNF474, ZNF484, ZNF502, ZNF507, ZNF510, ZNF518B, ZNF529, ZNF540, ZNF543, ZNF544, ZNF546, ZNF549, ZNF551, ZNF563, ZNF567, ZNF569, ZNF570, ZNF582, ZNF585A, ZNF585B, ZNF597, ZNF599, ZNF605, ZNF606, ZNF609, ZNF610, ZNF614, ZNF623, ZNF653, ZNF655, ZNF667, ZNF692, ZNF721, ZNF770, ZNF771, ZNF780B, ZNF782, ZNF79, ZNF790, ZNF791, ZNF821, ZNF84, ZNF846, ZNF91, ZNHIT1, ZNRF2, ZP3, ZRSR2, ZSCAN12, ZSCAN21, ZSCAN29, ZSCAN32, ZSWIM3, ZWILCH
